Paper: PMC3738443
Gene lists read by software from the paper's tables and supplementary files (Rummagene). Names were converted to human gene symbols, whatever the organism studied; row order is not kept.

Column: pgen.1003678.s008.docx-0-Genes
Caption: list of 60 shared genes and the significant CpGs within them are shown in **Table S4**  List of CpGs near 42 genes with aberrant methylation in more than one cell type. Table of CpGs near genes with at least one CpG at 1×10−8 in one cell type and at least one CpG at FDR<1% in at least one other cell-type. The columns for each cell type indicate mean methylation proportion after correction for all covariates in controls/SLE patients. Highly significant effects (p<1×10−8) have double asterisks. Moderately significant (FDR<1%) have single asterisks.(DOCX)  Click here for additional data file
Genes (57): OAS1 HERC5 LY6E SHFL IFITM1 EIF2AK2 SPATS2L IRF7 ISG15 PEAK1 RIGI IFIT5 TAP2 DDX60 KLHDC7B METAP1 DTX3L FKBP5 SMAD6 CMPK2 RSAD2 IFI35 PRDM16 HLA-B IFITM3 BST2 OAS3 USP18 CPEB2 HELZ2 IFI27 IFIT3 IFI44 MX1 LGALS3BP CIMAP1B GGT1 HLA-F TYMP TAP1 IFIT1 PDE7A AGRN PSMB9 RABGAP1L NLRC5 PBX2 RNF213 TRIM22 PHRF1 LAP3 TRIM14 PARP14 PARP12 ZCCHC2 IFI44L PLSCR1

Column: pgen.1003678.s010.docx-0-Unnamed_3
Caption: T-cells did we observe moderately significant associations (FDR<1%), although none were genome-wide significant (p<1×10−8). **Table S6**  CpGs showing altered methylation on the X-chromosome in females. Listed are the top CpGs from the disease association tests on the X-chromosome in females. CpGs with FDR<1% are listed. The rightmost column indicates mean methylation proportion after correction for all covariates in controls/SLE patients.(DOCX)  Click here for additional data file
Genes (20): CFAP47 ARSD PDZD4 TASL ATP11C BCOR XPNPEP2 MBTPS2 PABIR3 FOXP3 KCNE5 KLHL34 SLC9A7 IQSEC2 SHROOM2 MCTS1 VSIG4 TLR7 STARD8 BMX

Column: pgen.1003678.s009.docx-0-Unnamed_3
Caption: multiple CpGs near the transcription start site. These cell type-specific genes are listed in **Table S5**  List of cell type-specific genes in T-cells and B-cells. Listed are those genes with a highly significant (p<1×10−8) SLE-associated methylation difference that is unique to one cell-type.(DOCX)  Click here for additional data file
Genes (383): MORC2 B3GNT2 MS4A6A NFE2L1 CHMP4B MLKL NUP50 NFKB1 USP10 DEDD IL1RN RPS6KA2 GLIS1 ZMAT3 KLF12 DGKZ RTP5 FURIN CTSZ KLHL29 BTG2 SLC6A20 ARHGAP45 ARHGAP26 SULT6B1 TMEM127 TNFRSF1A HADH SSH2 ZNF644 SAMD13 ETV3 KCNJ15 TESPA1 PLEKHF1 ACVR1 KCNK5 ZNF692 CD247 NDFIP1 MESD GOLGA3 CHD1L WDFY1 STK40 DIP2C HECA SLC25A3 EFNA5 BTBD16 QPRT MAML1 FLI1 GPR15LG TGFBR2 HIVEP3 RGS12 EVL AHCYL2 GOLT1A ABCB6 UPF3A CCDC92 ACACA IGFBP4 SMURF2 MEF2D SLC9A1 HDAC7 TAL1 TMEM131L CSGALNACT1 ZNF668 DNMT3A PITPNC1 RASSF5 LHX2 BHLHE40 MARK2 ABTB3 MYEOV SATB1 SMIM11 DICER1 CALR FCRLB DDIT4 ZNF276 ZBTB2 CBL WDR82 CASQ2 FOXK1 CCDC171 LRFN3 SFXN3 MAP3K5 ATF7 AUTS2 MFN2 IKZF4 TDRD7 LAMA3 FNBP1 NAV2 FCAR SP1 LIME1 VAV3 ZNF281 MLLT6 TTC9 ARID1A DUSP7 LRRC2 GIMAP4 SP140 CCDC88C CHD7 LYRM9 ZDHHC2 SULT1A1 AZU1 IKZF3 GAS7 IRAK2 SNTB1 PACS1 SPTBN1 PGD EDAR KLHL36 GALNT6 SKIL OGDH CD22 NKD1 PTPRN2 PRKCE FHIT CX3CR1 JAZF1 SPSB2 TSKU RASSF1 ZNF296 DCLK3 TNFRSF10B TNFRSF19 CD5 PSME1 ATXN7 COMMD3 TMC6 BCL9L SNAPC5 ANKRD33B ZNFX1 ABL2 NME6 GIMAP5 SREK1 VAC14 ACER3 PRR15L DDX46 RMDN2 DZIP3 DEFB129 VPS26B CRTC3 RIPK2 ST3GAL6 ACSL6 SLC12A4 SLC50A1 IL6R TET3 ARHGAP24 UBA7 ADARB1 CD47 FBXW11 TNFRSF9 TRIM71 MYH10 PRR14 FGF11 KIAA0753 MPZL3 ESM1 HIPK1 HLCS DNMT3B NPTN REV1 ANKFY1 KRT1 SLURP1 NOSIP TRABD2A MAPKAPK3 TMEM71 CAMSAP3 CHI3L2 EPHA4 FXYD2 HPCAL1 N4BP2L1 APOBEC3A SP100 PSMB7 KIRREL1 SERINC5 COL9A2 TPD52 FANCA WARS1 MIDEAS AMZ1 CSRNP1 ARIH1 ERI3 FAM78A CXXC5 MBNL1 SEC24C BCL11B PLEKHG7 RB1CC1 H6PD FGR PPP2R5A TCP11 RETREG1 CDC7 LTB TC2N BSDC1 JADE2 ACTN1 VPS13D SORBS1 OSM SCML4 CCND3 PDZK1IP1 KLRK1 KDM6B MSS51 MPRIP ZFYVE28 ADORA2A AQP9 SCRN1 TRIB2 SLC9B2 URGCP ROBO4 ST6GALNAC1 E2F2 LIMD2 PRMT2 JCAD TUBB NFKBIE LY9 ATXN7L1 ASPSCR1 ALCAM LCP1 RNF166 ABHD12B COX10 ABCG1 SESN1 CEP135 ARID1B CHFR DAB2IP ADD3 UEVLD APLP2 STAMBPL1 TRERF1 SLFN13 TERT DPY19L1 TAB1 AGTRAP OR10T2 APBB2 RPTOR RASSF3 APBA2 ORAI2 DMBT1 DENND2B NCF4 TNRC6B PER1 MYO1G PHF20L1 SMAP2 KMT5B P2RX4 TSNARE1 ERCC1 ETV5 BCAS3 BAG3 SPACA9 OSCP1 GAPDH LRG1 CAPZA2 NOCT ERICH6 C2CD2L KRT2 ASGR1 SSBP3 AADACL3 IFT140 CBFA2T3 TES CENPF RILP CPM GAL3ST4 SLC16A5 PPM1H LGALS9 TRAF1 CCM2 CPA6 RGS10 PPM1L CFAP418 POLQ GRAP2 GIMAP7 IL31RA TMT1A AGXT AXIN2 IRF5 MS4A3 VPS13A BIN3 UHRF1 FNDC3A RARA IFIT2 KRT7 CXCL3 CPVL KAZALD1 F12 ITGAX BICDL1 INPP4A SLC35E4 MAP2K5 TBC1D8 FAM222B PSCA CDK6 LY6G5C FBXO47 TSPAN5 MMP9 UPP1 TBC1D16 REG1B CARNS1 ARHGAP9 VHL BACH2 DUSP5 SHISA5 LRRC32 MGAT4A
